Gene lists read by software from the paper's tables and supplementary files (Rummagene). Names were converted to human gene symbols, whatever the organism studied; row order is not kept.

Genes (12): BCOR, NF1, PHF6, PTPN11, RUNX1, SETBP1, SF3B1, SRSF2, TET2, TP53, U2AF1, WT1
Column: jco-44-42-s002.pdf-1-NPM1

Genes (5): ANPEP, CSPG4, ENPP3, FCGR1A, NCAM1
Column: jco-44-42-s003.pdf-27-Unnamed_2

Genes (6): APC, CD22, CD300E, CD33, CD7, IL3RA
Column: jco-44-42-s003.pdf-27-Unnamed_5

Genes (7): CD14, CD19, CD38, CD4, CD9, MME, TFRC
Column: jco-44-42-s003.pdf-27-Unnamed_6

Genes (5): CEBPA, IDH1, IDH2, JAK2, TP53
Column: jco-44-42-s004.pdf-7-B-RAF

Genes (5): ASXL1, CBL, EZH2, GATA2, RUNX1
Column: jco-44-42-s004.pdf-7-TET2

Genes (6): KMT2A, PTPN11, SETBP1, SF3B1, SRSF2, U2AF1
Column: jco-44-42-s004.pdf-7-MPL

Paper: PMC12736402
